Gene lists read by software from the paper's tables and supplementary files (Rummagene). Names were converted to human gene symbols, whatever the organism studied; row order is not kept.

Genes (5): DOCK4, PAK4, PRLR, SCUBE2, TNFSF11
Column: 13578_2023_Article_1171.nxml--Biomarker
Caption: ng/mL indicated a higher risk of bone metastasis and shorter overall survival [97] (Table **3**)  Prognostic protein biomarkers for BCBMPAK4CAPG, GIPC1DOCK4RANKLPRLRIL-1BSCUBE2CTX, ICTP, P1NP

Paper: PMC10693103
